Source: Rummagene, which extracts columns of genes from supplementary tables. Genes are given as human symbols even where the study used another organism, and not in the table's order.

Genes (973): VAT1, NEDD8, HSBP1, RBX1, PGAM1, COL6A1, ISG15, SEPTIN4, PHB1, COL4A2, SRI, ROMO1, SDHB, PSMD2, CD40, SERINC3, ALYREF, PABPC1, TIMP1, NECTIN2, FHL1, ANAPC11, SGIP1, YWHAH, RNH1, CD59, PSMB5, HLA-F, SLC25A39, CCT7, COA4, MSRB2, UQCC3, HLA-A, SCARB2, LAMP1, ARF5, PSENEN, TOMM22, MRPL47, EIF3I, CRISPLD2, NFU1, P4HB, PSMC6, DNM2, IER3IP1, ACBD6, PCOLCE, UBE2L3, EIF4E2, PSMB3, MCUR1, ATRAID, TSPO, TIMM13, EIF2AK4, MRPL24, C19orf53, SLC25A6, ACTA2, PFKL, FGF7, SELENOW, MRPS2, EHBP1L1, PSMB9, RNF130, MRPL34, RCN1, ARL2, AP2M1, AKR7A2, RALA, SSR4, RAD23B, PDCD5, NAA50, RPL39, RSL1D1, KRT6C, RHOC, PSMB1, CAPN1, NCOA7, MT-ND6, AP3S1, PWP1, DBNL, STIP1, NDUFS8, CALU, MPG, NOP10, UBE2E1, DBI, EHD2, PSMB10, ATOX1, AIMP1, NUDT22, PELO, TIMM50, ARPC5, STARD13, DTWD1, SLX9, POSTN, DRAP1, METRNL, PARK7, ITPA, NINJ1, ADCY3, HNRNPAB, MPHOSPH8, CLIC1, PSMA5, COL5A3, SSNA1, B3GNT2, MICOS13, IFI35, DEF8, C1QTNF5, SELENOH, RNASEK, SRPRB, NELFE, EVA1B, SMARCB1, EFEMP2, ARHGAP1, DAP3, TAX1BP3, BAD, YWHAB, MOCS1, MDH2, MSN, CTTN, MIEN1, EIF3K, RPS17, C1QBP, NDN, FAM114A1, MRPL11, GUK1, S100A9, PARVB, MYLK, PPT1, ABL2, SHMT2, MYL6, SERF2, GJA4, SNRPE, KRT5, COPZ2, SLC39A1, PPP2R1A, SCAND1, HRAS, TMSB10, APRT, MRPL28, COX8A, SNRPG, VTI1B, LASP1, COA3, RPL26L1, MT-CO3, MYO1C, CD82, BGN, DECR1, AURKAIP1, CYC1, FIBP, MRPL20, PET100, GET3, IFI27L2, ATP1B3, SASH1, RPN2, LSM1, PCDH18, TMEM176A, SIGMAR1, SEC13, ATP5F1D, TAGLN2, TEAD4, PIM3, ARHGDIA, KXD1, GNG11, NDUFA6, TPD52L2, DCTD, LY6E, COL18A1, SMAP2, PDAP1, FLOT1, NAA10, ARRDC4, A2M, MVP, IMMT, AHNAK, LOXL2, SYNGR1, PSMD8, SEC61A1, HIF1A, MRPL36, TNIP1, FKBP9, MRPL4, LAPTM4B, MAP4, PRDX4, ACTB, MTLN, JOSD2, CLSTN3, EFHD2, TBC1D1, TJP1, NDUFB6, HMOX2, ECI1, TPM4, HDLBP, PAPSS2, TCEAL3, COMT, RAN, PSIP1, MRPS35, ARL1, MRPL21, DCN, NHERF2, MRPL52, TMEM70, UQCR10, ARPC2, DDOST, CD320, OST4, MRTO4, TAPBP, PFN1, COL1A1, EIF4B, APOE, SGCB, MTPN, UROD, SMIM10L1, GLRX5, MICOS10, TGFBI, LIMS1, IGFBP7, TMEM50A, CERCAM, MCTS1, FAM110B, HP1BP3, PUF60, EPRS1, EPN2, GALK1, AK2, TXN2, SEPTIN11, CALM3, FSTL1, STOML2, ATP5F1E, RPS26, BRI3, CALCOCO2, TIMM8B, RAB32, SNRPD1, NDUFAB1, MCRIP1, TMEM208, POLR2E, NAP1L1, EMC6, MAD2L2, CYP7B1, FARP1, MRPL41, TBCB, RNF187, CCT8, MACROH2A1, MRPS18C, DNAJC15, CAVIN3, DCXR, OLFM2, COPZ1, ANPEP, COL5A2, ITGAV, FKBP2, MRPL27, PDLIM1, PARM1, ATP6V0E1, PIK3R1, POLR2J, RELB, USE1, ATP5MC1, LGALS3BP, RAB24, COX6A1, TMED9, APCDD1, PPP1R7, ADRM1, FLYWCH2, URM1, UFD1, SNRPD3, TXNDC15, SLC44A2, DBNDD2, COPS6, ANKLE2, GTF2H5, COX6B1, NDUFA1, RNASEH2C, CIAO1, NDUFS5, MPV17, B3GAT3, DAPK3, S100A2, TRPC6, UBA1, KANK2, SF3B5, SAV1, BHLHE40, NDUFA5, REXO2, YIF1A, LRPAP1, TPI1, CCDC85B, DUSP23, SRPRA, CDV3, APOD, IFNGR1, PPP1R2, COL4A1, SLIT3, AP2S1, RPL13A, SNX6, HSP90B1, SNRPF, TRNP1, HM13, GTF3A, COPB2, PIN1, IGFBP4, MT-CYB, ADGRF5, NDUFS6, SDF4, COX16, HSD17B10, RRBP1, SEMA4C, MKKS, NT5DC2, CMTM6, FMOD, BST2, IFITM2, TXNDC5, GRINA, OGFOD3, EIF6, SEC61G, TGFB1, SERPINB6, RBP5, GSTO1, TUBB6, REM1, M6PR, POLR2L, ADAMTS12, GRHPR, CNIH4, CCT6A, METRN, OSTF1, IMPDH2, WNT6, PPDPF, TUBB, ERLEC1, EIF5A, MLEC, CTSZ, ISCU, MYL12A, CDC42EP2, SLC75A1, GPM6B, VSIR, PSMA7, TNIP2, PCED1A, CDH13, PPA1, RPLP2, EDF1, PFDN2, MT1F, FNBP4, CCT5, PSMD13, SSR3, TMOD3, THY1, ANP32A, ADH1B, SKIC8, MRPS15, TNFRSF12A, NDUFA13, EPN1, TNS2, SNAI2, NHP2, TNFRSF1A, NECAP2, COPS7A, LRRFIP1, CYBA, BLOC1S1, OAF, CCL19, PKIG, FAM162B, ARHGAP17, GSTP1, ATG3, PLOD1, CDC42EP4, BATF3, GPI, MRPL3, NUTF2, APPL1, OAT, CSNK2A1, NUCB2, EBNA1BP2, VAMP3, NPDC1, CALD1, SSR1, PPP4C, PDLIM4, SORBS3, EMP3, COL3A1, REV3L, IPO7, KDELR2, COL5A1, PDIA6, TPGS1, ANXA2, CCL26, MARCKS, UQCRFS1, SH3GLB1, ATP5MC3, TGFB1I1, PEMT, POLD2, ADAMTS1, PDIA3, SND1, PDZD11, PSMC4, CHN1, UBE2N, CYB5R3, ADISSP, RHOQ, SRM, DEPP1, FKBP5, CHCHD2, GPX1, RDH5, NDUFB3, MRPS26, MVB12A, SYAP1, BANF1, MCAM, SSR2, MRPL51, ERGIC3, KRT17, PLEKHB2, MAPKAPK2, DMAC1, GLRX3, TRADD, CTSD, HSPB6, MTCH2, UQCRQ, PPIF, F10, RCN3, TRAPPC4, PPIA, UBE2L6, TMEM141, ETHE1, LTBP3, PSMC3, OS9, PLTP, COPS9, LAMC1, RPS2, LGALS1, RELA, STUB1, STK24, GNG10, ATP5F1A, SDF2L1, NDUFAF8, MRPL14, S100A13, NDUFS7, FBXW5, TPPP3, CKAP4, RPL28, POR, PSMB2, TMEM176B, ACTN1, RSU1, SCAF11, PPIC, CD74, MEF2A, ELOB, RGS10, PALM2AKAP2, CD4, FERMT2, NANS, PER1, LACTB, TMEM167A, FAM174C, C1orf122, OSTC, CAMK1, TCIM, TNC, CDC123, POLD4, MDH1, ATP6V1F, EHD1, LITAF, COPE, ACTR1A, NUCB1, ITGA7, CTSB, LARS1, RPN1, CTNNB1, PLIN3, HYOU1, PSMD6, POLR1D, CCDC124, GJC1, AKR1A1, CLEC3B, RBCK1, TAGLN, C1QTNF1, ITM2B, NUBP2, PKM, CFD, SRSF9, MFF, CYP26B1, HIPK3, HAS2, EBF1, LAMTOR5, TMEM219, ELOVL1, MZT2A, BCAR1, MRPL13, RHOG, LGALS7B, RANBP1, POLE4, MYDGF, CAPNS1, NME2, RAB7A, METTL9, ENO1, NIBAN2, TPM3, GUCY1B1, SLC25A1, DCTN3, PEF1, PPP1R14B, IFITM3, LYPLA1, CSRP1, CCL21, KRT6A, PLAC9, EGFLAM, MESD, PCNP, LAMTOR2, SAMHD1, RRP36, SLC1A5, PEPD, AEBP1, COL23A1, GSDMD, ECEL1, KRT1, GNB2, PSME2, BASP1, CD276, NME1, S100A11, CD63, VASP, MRPL57, RNF181, SERP1, PLEC, DYNLT3, DEK, S100A10, TMED3, RSBN1L, DNPEP, RBM3, RRAGA, HOPX, POLR2G, CPNE3, CDK4, MTX1, ANXA6, SNU13, COL6A2, VAMP5, DAD1, GAPDH, GNAI2, SFT2D1, NUFIP2, INTS6, NME4, MMP14, LMNA, RPL22L1, SPTBN1, SHISA5, ANTKMT, TMED10, CAP1, NGDN, SRP72, S100A8, ELAVL1, SAT2, EIF4G1, SAP30BP, SDC2, CHID1, ANXA11, CREB3, GYG1, CCND1, OLFML2B, LY6D, SH3BGRL3, RPS19BP1, GADD45GIP1, CXCL3, PDLIM2, DLGAP4, SLC25A11, FPGS, RAB13, TRAPPC5, TRIP6, AKT1, RFTN1, TKT, NDUFB2, TUFM, TRIM44, AP2A1, HK1, CHCHD5, TWF1, ATP6V0B, SMIM3, CIB1, ARCN1, NEURL1B, MAPRE1, SNF8, DNAJB11, ZNHIT1, TAF10, TM4SF1, SPRY2, FAM241A, SH3PXD2A, METTL26, LSM4, C1S, PHLDA2, PDGFRB, IGFBP2, TMEM147, ARPC1B, UQCRC1, PRDX5, PYCARD, SSU72, CDK2AP1, CD151, CRELD2, BACE2, NSMCE1, MLST8, ADRA2A, AOC3, NDUFA12, VPS25, COMMD4, NR1H2, SPPL2A, CTDSPL, FN1, SMIM12, RTL8C, MYOF, USP22, SCGB1D2, TALDO1, COL14A1, ITPRIPL2, ATP5MF, RPAIN, CHMP3, MTHFD2, PALLD, FAM50A, RTL8B, NDUFAF3, CDC42, HNMT, FKBP10, COX5A, PTGES, COL1A2, NABP1, SLC2A4RG, CLEC11A, MSC, PA2G4, PSMD9, CTSA, COX5B, C14orf119, NDUFA8, UXT, IKBIP, KRT16, MRPL15, FKBP1A, GNAI1, TMEM258, DARS1, ADAMTS2, CAVIN2, RABAC1, CDIPT, ERCC1, INAFM1, TRAP1, DPH3, KGD4, IL6, SEPTIN10, PTEN, ARPC3, SUMO3, CIAO2B, TXNDC17, DCTN1, PRMT1, RBBP4, GINM1, SPARC, RRAS, BEX3, TMEM204, TXNL4A, RAC1, ITGAE, KRT14, MRPS7, PSMA6, CNBP, PLSCR3, MCFD2, FAAP20, FABP5, ISOC2, CHPF, RAB5C, SEC61B, GPAA1, CAPN2, PSMD7, IFNGR2, CISD3, HSPA5, ACTR3, RPS16, DPM2, PIGT, COPS2, MPZL1, IL32, ETFB, DAZAP1, PSMD1, PTRHD1, PDIA4, ROCK2, CLTB, ABCC9, S100A4, MAP7D1, CXCL14, UFC1, NICOL1, TMEM256, MRPL16, PSMG3, GTF3C6, NNMT, PARVA, PRKCSH, SERPINF1, CD302, PPM1G, CSTB, ID1, PPIB, SRPX, CAPZB, CFL1, MIF, WARS1, TOMM5, WDR13, CSNK1A1, PLXND1, ABCF1, RAMP1, SMOC2, PIP, PSMD3, DNMT1, COXFA4, CCT3, ITM2C, CDC42EP5, NDUFB7, SPCS3, CALR, PHPT1, NDUFB11, LMAN1, PDHB, IFI6, SNRPC, DHX15, AAMP, CRK, ZYX, RAD23A, ARFRP1, CD46, CLPP, PSMB6, ESD, ZNF511, CHCHD10, ZNF24, CCDC71L, COL6A3, CTSK, TRAPPC1, ACTG1, ERP44, MYH9, ARL3, COXFA4L2, XBP1, RAB31, VDAC1, SFN, UBL5, NPTX2, BMP1, MT-CO1, PCM1, PARP1, PROS1, MRPS34, CTDNEP1, PRELID1, PPP1CA
Column: 42003_2025_7629_MOESM4_ESM.xlsx-Pericytes_myofibroblasts-Supplementary_Data_3_Cluster_unique_and_shared_DEgenes_of_keratinocytes_fibroblasts_pericytes_myofibroblasts_and_endothelial_cells

Genes (252): KCNMB1, TRAM1, RPS10, PDE4DIP, MAP3K8, MYC, ZRANB2, ATRX, SRSF7, RSRP1, CCL2, CASQ2, IDH3G, THRA, DDX3X, RPL30, DDX5, EIF4A2, KLF2, ZFP36, MAT2A, PPP1R10, ID4, YPEL5, HSP90AB1, KMT2E, CNRIP1, HBP1, UBE2B, HSPD1, LHFPL6, SUGT1, CLK1, ATF3, PHLDA1, ZFP36L2, BCL6, SERTAD1, DUSP1, PGRMC1, CCNI, IER5L, CDS2, FXYD1, TSC22D1, EIF5, GADD45B, GLA, RPS27, SOD3, DST, TUSC1, PICALM, GOLGB1, TWIST1, TXNIP, ETS2, RCAN2, CITED2, SLC25A4, IER2, PPIG, HNRNPC, RASL11A, DNAJB4, RSRC2, JMJD1C, CSPG4, CSRP2, CEBPB, EIF3L, NBEAL1, TAF7, SAT1, MYO1B, FOSB, CLDND1, CABIN1, ARHGAP10, FRMD4A, ACTG2, LAPTM4A, NDUFV1, MAP3K7CL, WTIP, H2AJ, UBE2S, AK1, CKB, N4BP2L2, S100A14, HNRNPH3, PPP1R12A, GTF2B, GEM, EIF4A3, RPL11, JUN, ENDOD1, SORT1, NENF, EPC1, RSL24D1, HSPE1, SORBS1, CEBPD, FAU, EPHX1, MYLIP, NIBAN1, BTG1, RPS21, NR4A1, MLF2, MAP1LC3B, MAPRE2, IFI16, SERTAD3, KRT6B, MPC1, PPP1CB, SAP18, GPBP1, CDK2AP2, SOCS3, DNAJB6, PNRC1, TSC22D3, SSBP2, MT1A, HSP90AA1, SUSD2, H3-3B, DDIT3, CSRNP1, NTN4, NOL3, DMPK, TTLL7, LMOD1, CDKN1A, PAK2, YTHDC1, ZBTB38, PDK4, KLF13, EIF1B, BTG2, NDRG2, RGS16, PLS3, C12orf57, LDHA, KLF10, PRKG1, RPL5, DSTN, HSPA8, ZFAND5, ISYNA1, IRF1, CARHSP1, SDCBP, BNIP3L, SEPHS2, RRAD, PTTG1IP, HNRNPH1, NFIA, SRSF5, YME1L1, TXN, CCNL1, TMEM14A, SQSTM1, MATR3, H4C3, SLC25A5, ATP1A1, MBNL1, CLTC, MCL1, MAFF, AKAP1, FOS, CRIP1, SLC38A2, C12orf75, PHLDB2, FTL, NOP58, H2AZ1, ARIH1, BRD2, EIF3E, TCP1, HSDL2, UGP2, H1-10, RPS3A, RPL34, BAG3, COL12A1, HLA-E, RPL35A, PLK2, CAMLG, FOXS1, IDS, UBA2, FBXO32, PHLDA3, PPP2CB, FHL5, EIF4G2, B2M, ARL6IP1, EIF1, UBB, HSPA2, RPL24, UBC, RPL9, SELENBP1, ZFHX3, TACC1, HES1, GLUL, BCLAF1, DNAJA1, PPP1R15A, DDIT4, PRNP, CAMK2G, NR4A2, MAFB, MT1X, SRSF3, OSBPL9, RBM39, MAP1B, FUS, PJA2, NFIL3, CRIM1, JUNB, NAMPT, WSB1, RPL22, KLF9, LDAF1, CIRBP
Column: 42003_2025_7629_MOESM4_ESM.xlsx-Pericytes_myofibroblasts-Unnamed_1

Genes (366): SRRM2, HNRNPR, PRPF8, PSMG2, CENPX, ARL6IP5, LRRFIP2, HMGN2, ZNF331, PPP1R15B, CMPK1, PMP22, MT-ND4, RAB5A, DYNC1H1, RELL1, GPAT2, CDKN2AIP, KTN1, SDHD, GSTM3, CYSTM1, RAB11A, HMGB1, FXR1, AFF4, C9orf78, VASN, ALKBH7, DDX46, ATP6V1G1, H2AZ2, SNRPB, PURA, YY1, VDAC3, BSG, SLC25A33, CD81, ZMYM5, NDUFC1, RND1, INSIG1, DGUOK, MXI1, POLR2H, MAGOH, CCNT1, BCCIP, NFIC, COQ10B, MKNK2, C11orf98, CD164, HNRNPD, TRIP10, COX7A1, PRDX6, POLR2K, STRAP, FAM117A, ARHGEF17, KLF4, TFG, BOP1, DDX18, VCL, GLUD1, TRIR, C1orf52, ACADVL, HEXIM1, HNRNPA2B1, THBD, EEF1D, RWDD1, SRRT, WASL, SNX3, SLFN11, EIF2S1, CAV2, S100A6, RAB2A, TUBA1A, PPP2R2A, ZBTB7A, IMP3, IQGAP1, CCDC47, DNAJB9, NDUFB4, BCL2L1, HSPB8, EIF3D, RPS19, DEDD2, TAF9, UBE2A, URI1, GNAS, TRIM28, ARFGAP3, RPL7, GABARAPL2, SPTAN1, MAGED2, KLF6, UFM1, SF3B4, FYTTD1, GSPT1, SF3B2, NSD3, UBE2D2, SSB, PITPNC1, HBEGF, ATP5PF, PRKAR1A, EI24, KCTD20, MEF2D, ADH5, SF1, BTF3L4, HNRNPA3, RPL6, AQP3, TAMALIN, BMP2, RTRAF, QTRT1, OCIAD1, ANP32E, NONO, GHITM, EIF5B, RBM25, RPL38, CCT4, NEDD9, ADIRF, MOB2, EWSR1, XRN2, RPP21, ID3, WDR74, NRBP1, PTTG1, AKAP13, COX20, RNPS1, FDFT1, MRTFA, SPCS1, GNB1, SEPTIN2, AKAP12, TOB1, RPL19, CLU, ILF2, ID2, MT1M, SARS1, RPS29, DDX24, COX4I2, UQCRC2, CHTOP, CSNK1E, IL6ST, CHD2, GABARAPL1, NMB, RPS20, PHB2, MT-ATP6, GPRC5C, THRAP3, IGFBP5, NDUFA11, ACKR3, RPS18, EMP2, RAB20, NSA2, NARF, TMBIM1, TCEA1, DUT, MT-ND5, CD55, RGS2, EIF4H, HNRNPF, PSMD12, VDAC2, NDUFA2, MRPL32, ELOVL5, ARF4, IRAG1, SPCS2, SYNGR2, TPM1, PAF1, ZNF181, EID1, PLEKHA3, SNRPA1, ALAS1, NME3, KDM2A, DNAJA2, RCSD1, BCAP31, SPAG9, TMEM59, LSM5, MT-ND2, CLTA, RTN4, VPS29, TUBB2A, NDUFAF4, MT-ND1, MGST3, CBX4, NDUFB10, HOOK2, MT-ND4L, HSPA4, DUSP5, BCL7C, XRCC5, CALM1, TERF2IP, TIPARP, COX6C, PAM16, DEGS1, NXF1, RTF2, RPS3, MEA1, POLR2I, HINT1, EFNA1, RNF7, COMMD6, PAIP1, IVNS1ABP, SP100, RPL7A, EDNRB, HBB, SNRPA, RPL21, NIFK, GPATCH4, PRPH, SEC31A, TWSG1, MID1IP1, RAB11B, NT5C, DHX9, RPS9, NUPR1, MMADHC, HSPB1, HNRNPU, CNN1, COPS8, SSBP1, SERBP1, TMED5, MSX2, CCNG2, SMTN, PAFAH1B1, VMP1, ANAPC5, REEP5, SAP30, PHF5A, NRARP, RPL18, ZFAND2A, AMD1, SUPT4H1, LRIF1, H2BC11, PCF11, BDP1, PSMA1, STARD7, TRA2A, DLC1, CHMP5, RASD1, ZC3HAV1, EMC4, PTMA, PRXL2C, BCL3, KRAS, RASSF1, CAST, DDAH2, ARLN, SYNPO2, ZNF302, ANKRD37, ERH, NDUFA10, GTF2I, ABHD5, NR4A3, ZC3H15, UBE2R2, ZC3H12A, PGF, BCAS2, ADAMTS9, ATP5MC2, ARL5A, NASP, NR2F2, EIF3A, ETF1, GPCPD1, RPL36A, BCAM, EMD, WTAP, EIF3M, AXL, SOCS1, PCMT1, STOM, NAF1, RPS27L, SELENOF, SUMO1, HES4, SRP9, NOL7, PRMT9, RPL35, NDUFB1, SF3B6, ATP6V0C, NXT1, GPR4, KLF5, FIS1, PIGA, EIF3F, DDX39A, ANKRD11, RPS24, HDAC2
Column: 42003_2025_7629_MOESM4_ESM.xlsx-Pericytes_myofibroblasts-Unnamed_2

Genes (185): PDIA3, SMIM12, FAM3C, ACTN1, NT5E, COMMD1, H1-0, HLA-A, OCIAD1, AP2S1, SMIM19, LGALS7B, CALM1, RAB13, AP3S1, BAG3, CCDC25, DCTN2, CCL21, FXYD6, SELENOH, NDUFS5, RNF130, NUDT16, S100A11, CFL1, TNXB, ISOC2, SNRPD2, ACKR3, UGP2, MPG, MBNL2, SCAMP2, PTBP1, CYBA, VPS35L, SNX2, PGM5, KRT17, MARCHF3, AEBP1, RNASEH2C, IGFBP5, ADAM10, SEMA3A, MRPL11, S100A2, RPS26, CISD1, FGL2, DKK3, SH3BP5, STON2, EMC3, TPI1, SYNM, GADD45GIP1, RPL36A, SRSF2, PTGES3, SMIM10L1, NINJ1, SULF2, PEPD, ENG, RPL13A, RBM39, PPIB, BRD4, PKHD1L1, CEBPB, PFKL, DBN1, RPL35, BCAR1, TPM3, HSBP1, HSPA5, KRT5, TRAPPC3, FKBP1A, ADAMTS9, LAPTM5, HES4, KRT16, TFF3, ST13, UQCC2, SFN, MIF, MRPL21, CHURC1, ETHE1, TMED3, NTAN1, REEP3, RPL38, PSME2, S100A9, TMEM256, CAPN2, LRPAP1, RPLP1, PPIA, UBTD1, TBX1, DSTN, COL4A2, RCSD1, KRT6A, PSMB7, S100A8, EFEMP1, ADD3, KRT14, ATP5MG, MZT2A, LYVE1, DCTPP1, TECR, PROX1, TPM4, TMEM35B, GPM6A, CAVIN3, DNPH1, SSB, PAK2, MAF, MYH9, DPM2, ATP5MJ, ADAM15, PPP1CC, COL4A1, CCDC85B, NRDC, S100A16, MRPL40, PCBP1, SKP1, SELENOW, NDUFB2, RPS9, CDC25B, TC2N, DPYSL3, CHRDL1, SH2D3C, SH3BGRL3, GPR146, CRACR2B, STXBP6, DCXR, S1PR1, PRELID1, PSMB10, MMRN1, SGCE, EPHX1, HSP90B1, FAM43A, KRT6C, DUSP6, AFAP1L1, KRT7, PTMA, ENO1, OLA1, CDH13, C11orf58, POLR2J, MFAP2, ETFB, FLOT1, IFITM2, NICOL1, CALR, PDPN, CCL16, KCTD17, C1R, RCN2, PFN1
Column: 42003_2025_7629_MOESM4_ESM.xlsx-Endothelial_cells-Supplementary_Data_3_Cluster_unique_and_shared_DEgenes_of_keratinocytes_fibroblasts_pericytes_myofibroblasts_and_endothelial_cells

Genes (113): FOXC1, RPL35A, EMD, CDKN1A, JAG1, MAFF, MAP1LC3B, APLP2, NCKAP1, B4GALT1, TACR1, SIPA1L2, LSM3, RAPGEF5, BTNL9, TMEM219, CCL2, ATN1, PTP4A3, TXNIP, ALPL, N4BP2L2, MAGED2, DPP7, JAG2, HCFC1R1, RHOA, SRP72, FES, CEBPD, ATP13A3, CTNNB1, DCD, BUD31, SHE, KMT2C, LTBP4, RAP1B, PDK4, RPL30, DNAJA1, USP53, LPCAT2, FBL, PNRC1, SUGT1, ARL6IP1, BCAP29, PSMD6, TRIM16, NAA20, PRDX1, PCM1, MXD4, CD9, UQCRC1, JUN, NPTN, CLU, NOTCH4, UAP1, SYNPO, EMP3, HEXIM1, ABRACL, SMAP1, ING1, RASIP1, POLR2A, HEY1, H2AX, STARD13, SNAPIN, KLF4, EEF1D, HLA-E, ASRGL1, SLC6A6, BCL6, GADD45B, GNAQ, SCGB2A2, LSM2, MRPL9, RAD23A, PIK3C2A, LEPROTL1, H3-3B, RPL11, NACA, FAM124B, EFNB2, EPC1, SERPINB1, LYL1, ZNF706, GJA4, NOS3, NARF, PSMG2, PELI1, RTF1, RPS27, MIDN, FTL, CX3CL1, ZMIZ1, GNPTG, ADGRF5, RAB14, PSMC4, PLLP, PSMA1
Column: 42003_2025_7629_MOESM4_ESM.xlsx-Endothelial_cells-Unnamed_1

Genes (44): APBB2, PEMT, PHACTR2, APLNR, TWF2, TMEM123, PACC1, GPIHBP1, VAPA, IGFBP3, NDRG1, MCF2L, TMEM88, RPL37, PHC2, GNG12, JCAD, RBM17, RBBP4, UQCRH, CPD, TXNDC12, FBXO31, C1orf54, TPM2, TCEAL4, MLEC, YIPF3, MRPL22, KRABD2, SBSN, SENP6, ENSA, TIMP4, TMEM205, EFNB1, IFI27L2, SIVA1, CDC42EP1, GLTP, NAPA, TOX4, PSMA4, SPRR1B
Column: 42003_2025_7629_MOESM4_ESM.xlsx-Endothelial_cells-Unnamed_2

Genes (255): PTPRE, CAMSAP2, ETF1, SLC30A7, FUBP1, FKBP9, CDC42EP2, PDLIM4, SUPT4H1, RABAC1, ARL6IP4, TASOR2, CD44, RB1CC1, HTRA2, SHANK3, STK25, PFKFB3, CHMP4B, SERTAD2, PRP4K, MAP2K2, LYPLA2, CCDC59, FBXO34, SEPTIN9, TFAM, UQCRB, DKC1, DAZAP1, DOC2B, CITED4, DCAF13, GTF2B, GNA13, SLC25A37, MCUR1, COMT, ANP32A, ETFA, ZNF800, TNFRSF14, SETD5, TNFRSF10A, NIP7, YPEL5, ACP1, ATP11A, GNAI3, ANP32B, DGUOK, PLPP3, CCDC86, EIF2S3, BDKRB2, SEPTIN10, UTP4, MAFG, CLEC14A, ACTR1A, ADAMTS4, STAG2, ATF4, NDUFAF4, NOP58, RASSF1, SLTM, NUCB2, VPS28, FAM91A1, MED19, CRTC2, TNIP1, ORAI1, KXD1, PLCB4, LSM6, BATF3, UBE2W, RNF145, RGL2, TNKS2, FEZ2, RPN2, IST1, RAPGEF4, CNP, MAPK3, KLF11, CYB5A, CDK17, CSF2RB, CD164, TWF1, RNF149, NUDCD1, CDK12, CDC34, RHOJ, EIF4A1, CD2AP, SBNO2, SRSF1, COPS3, ABI3, RAB21, PAFAH1B1, ITGAV, GGCT, RAB6A, MESD, MGAT4A, SZRD1, IRAK2, NOL10, NGRN, TRIP10, ANKRD17, MAP1LC3A, ANXA7, LSM5, ARFGAP3, EMC7, EDNRB, PPTC7, DENND4A, CWC25, BCL9L, NDUFV1, VASP, RRP7A, NRP2, TFB2M, AHI1, PSMD1, KLHL21, ARF3, MPLKIP, BCCIP, MAP2K3, HMGA1, WDR74, TSPAN4, UCK2, PWP1, PRNP, ZEB1, PANK2, EIF4EBP1, NSFL1C, ATP6V1F, SF3A3, GLA, CNOT4, MPRIP, CDK6, ZNF644, PIK3R1, ATXN2L, ARID5A, DDX46, MTCH2, DNM2, SLC43A3, GOLPH3, SNX6, AIP, DNAJC7, TXNRD1, ANKLE2, HAPLN3, WDR43, ZPR1, HECW2, RNF19B, DNAJB9, POLR1C, MOSMO, TMEM54, RPL7L1, UBQLN1, TIMMDC1, TNIP2, MRPS6, NTMT1, SSRP1, PTRH1, GNL3, ARL4C, SH3TC1, SEC61A1, DTX3L, NFIC, SPNS2, PLAU, GCA, SNF8, SLC12A7, GSK3A, STX4, ATP6V1C1, TEAD1, SDF2, PRRC2B, EGFL7, PDCD6IP, FBXW5, ERG, AKIRIN2, SS18L2, POLR2K, SCML1, PAIP1, UBE2Z, PGM2, RBM22, HSD17B10, COBLL1, PSMG1, ERF, CDC42BPB, ATP6AP2, BMP2, ADSS2, SLAMF1, RNF114, ABT1, HK1, ELMO1, PSMD2, TSPAN3, PSENEN, MAX, RPS10-NUDT3, SPCS1, LPP, PPP2CA, SASH1, PNO1, RYBP, SELENOS, ZNF326, TP53BP2, TNFRSF12A, YRDC, NFKB1, RALGDS, HSF1, CNKSR3, ABCD4, R3HDM4, TRIR, STUB1, CFI, ITGB1BP1
Column: 42003_2025_7629_MOESM4_ESM.xlsx-Endothelial_cells-Unnamed_3

Genes (120): CHTOP, YPEL2, FERMT2, HADHA, RIOK3, CYSTM1, RNF167, RIT1, TRIM69, SECTM1, DEDD2, RPL13, MYL12A, RPS3, ADAR, UXT, ESD, RAB24, HOXD10, PNN, CCDC9, ANAPC16, XRN2, COX7A2L, SRSF11, CXCL10, RGS2, SF3B4, TFG, TRMT10C, MYNN, GLUD1, GOLGB1, CPEB4, RAD21, RC3H1, VGLL4, BORCS7, ARMCX1, FNDC3B, IK, TERF2IP, HAX1, SLC38A2, TRA2A, NXF1, PHACTR4, BCL2L1, BAG1, RRAGC, PRPF40A, HIKESHI, NR1D1, AHR, CFDP1, ITPKC, CFAP36, FILIP1L, PMAIP1, TRIB1, RPL17, MRPL32, BTF3, CCNL2, ADGRG1, ZNF267, RPS12, ARID4A, RPS27L, FKBPL, SF1, RAB29, RPL7A, KRT18, RPS6KA3, STAT1, SDHD, IFNGR2, KPNB1, NRARP, NOP56, RND1, HP1BP3, LRATD2, PLEKHG1, FUNDC2, IGBP1, GON4L, RTRAF, PPP2R2A, NFATC3, TMEM87B, MT-ND2, NDUFB4, MCUB, EMCN, RPL15, NDUFV2, RBM42, KPNA2, DAB2, IVNS1ABP, RPL3, INSIG1, SOX4, PPM1K, CCNH, CHD1, RPS25, CEMIP2, PLAUR, H4C3, SEC11A, UBE2R2, ZFC3H1, GJA1, UBE2D2, RABGGTB, PER1, NDUFC1
Column: 42003_2025_7629_MOESM4_ESM.xlsx-Endothelial_cells-Unnamed_4

Genes (70): EHBP1L1, APOL3, PLA1A, FIBP, MBTPS1, CRTAC1, PRPF8, SOD1, POSTN, MSRB2, DBNL, AKR1C1, FBLN2, SULF1, IRAK3, SLC40A1, G6PC3, DHX30, ANXA3, RNF10, CRK, BBX, FAM171A1, LTBP2, AKR1C2, LTC4S, GSE1, ZNF292, SELENON, ELN, RAB1A, STK17A, ACADVL, PCMTD1, BRI3, GDI1, LAMA4, SAE1, SELENOK, VCAN, FHL2, CPE, UBE2V1, PRKCH, IL15RA, SSH2, APH1A, SEMA6A, ITSN2, PTGDS, FBN1, FNBP1L, FKBP5, TGFB1, EPSTI1, ZNF467, STARD7, LTBP3, PTGIS, TSLIG1, LIMS1, PARP12, NFE2L1, HHEX, MRPS18B, TMOD1, RFTN1, SLC25A24, MYRIP, LIMS2
Column: 42003_2025_7629_MOESM4_ESM.xlsx-Endothelial_cells-Unnamed_5

Genes (76): PTRHD1, MYCBP2, TMED2, FAM110D, VSIR, LARS1, TM9SF2, SNTG2, ELK3, MOB2, TRIM28, CTHRC1, ALYREF, ZBTB20, HDGFL3, TPM1, TPD52L1, ZNRF1, DENR, PIN1, ECHS1, MRPL24, DARS1, C1orf115, CNIH1, LAMB2, TRAPPC2L, RHOG, EGLN1, OXA1L, CHCHD5, KRAS, GLRX5, COX7B, PLD3, ANKRD29, CLPP, AFDN, LSM8, NME3, MTIF3, COX7A1, FABP4, RRAS, SLC2A4RG, UFM1, BFAR, MRPL55, MT-ND3, PERP, SEC11C, ANXA4, SEC62, PYCARD, HLA-F, MKKS, NDUFB5, TMEM167A, NECAP2, OGA, GTF2A2, GRHPR, SNRPG, FNTA, CD40, PJA2, TMEM160, CYTH1, FAM162A, CAPRIN1, CCL23, CMPK1, UBALD2, MMADHC, AKAP9, LFNG
Column: 42003_2025_7629_MOESM4_ESM.xlsx-Endothelial_cells-Unnamed_6

Genes (202): S100A9, RPIA, GGA1, HAUS4, CD63, CIDEB, CIAPIN1, MBD3, CD163, ATXN2, TIPE2, SMIM15, CYB561A3, SMPD4, CACUL1, ALDH2, KHSRP, SLAMF7, CDK16, SNX9, NOLC1, GM2A, GIMAP4, GXYLT1, SLC9A8, ABCE1, SGK1, MSRB1, S100A8, GK, ATP6V1A, TNFSF13, GCDH, LIMD1, MPPE1, EVI2A, HES4, BST1, MTX1, ARID5A, ANKRD22, PLIN3, NBPF10, MTMR3, COMMD3, TOR4A, MIF4GD, NSMF, FOSB, CRIP1, PLAC8, CKB, RYK, LAP3, TBC1D8, MYO15B, NUDT4, RPE, SELL, SAP30, REV3L, ID2, GPN3, ADSL, GSTM1, HSPA1B, CRLS1, FAM168B, DIS3, PRR12, USP38, DBNDD2, TSC22D2, HERC1, BCKDHA, MARCO, CD36, IL18, SERPING1, VCAN, UBXN6, ACADM, PTCH2, FRS2, ITGAM, NOP56, BHLHE40, ZDHHC1, TLR8, IMPA2, FBP1, ATP6V1C1, TIMM9, SPINT2, SUGP2, PLBD1, KLF7, NCF1, TXNDC15, ALDH1A1, PNP, WSB2, TMEM176A, GNG10, TMEM35B, FAM120B, COMMD10, TAF3, SQOR, ZNF292, ATIC, FPR2, LMBR1, RPS6KA5, C14orf119, JAGN1, PRKD3, SPRED1, CAPG, IER5L, RPS20, FUCA1, KCTD15, RNF145, SETD5, FH, SDHAF2, ASGR1, PHACTR4, KRCC1, EXOSC5, DNTTIP1, ELOA, MS4A6A, C3AR1, EIF3E, ACVR1B, TAMALIN, MCEMP1, FCGR1A, ZNF333, TNRC18, HIPK2, CYFIP1, GOLGA2, TCN2, PPP6R2, JUN, FAM20A, HSPA1A, LIPA, DCTN6, PLAA, MRPL17, SLC35A4, PLOD3, TNFSF12, ALAS1, BASP1, HLA-DMB, IFIT2, ADK, CD14, MNDA, DYNLT3, FBRSL1, L3MBTL3, NFIL3, GSN, GTF2E2, HLA-DRB5, AP1G1, FOS, SCP2, LYZ, SOX4, TAX1BP3, SNAPIN, EIF4EBP3, HLA-DQA2, TPPP3, HSD17B4, ICAM4, AGA, MGST2, ADGRE1, STING1, ZNF641, PREP, IL27RA, PSMB5, SCAF4, HECTD1, SFMBT2, LPAR2, HLA-DQA1, RETN, AHSA1, ETHE1, INPPL1, KIF22, GCA
Column: 42003_2025_7629_MOESM5_ESM.xlsx-Sheet1-Supplementary_Data_4_BP_Blood_pDC_top10_DEgenes

Genes (130): TNFAIP6, CCL13, GHSR, HDAC9, CXCR2, TPST1, IL13, APOL3, LY75, IFNA2, LTB4R, CCL22, ADORA3, S100A12, CCL21, ALOX5AP, CCL4, IRAK2, NFX1, TNFRSF1A, ELF3, CD40LG, APCS, SIGIRR, CCL24, HDAC4, CDO1, CD40, TGFB1, CCL3, NFKB1, CCL26, C2, CXCL11, ORM1, S100A8, HDAC7, S1PR3, LBP, CXCL2, CXCL6, PTAFR, CXCL8, ABCF1, CFHR1, CCL11, CYBB, ALOX15, C3AR1, IL18RAP, CRP, CCR2, PARP4, PLA2G2E, SELE, CCL5, HDAC5, F11R, IL20, NFRKB, IL10RB, CXCR1, RIPK2, KNG1, MEFV, IL9, NFATC4, CCL20, SCG2, GHRL, AOAH, PLA2G7, AHSG, AFAP1L2, AOC3, AGER, ADORA2A, CCR3, NOD1, CHRNA7, CCR1, ADORA1, IL1A, IL5, CHST2, GPR68, IL1RAP, VPS45, CCR5, CCR7, RAC1, KRT1, FPR2, BLNK, CX3CL1, CEBPB, CCL3L3, CXCL9, S100A9, AOX1, AIMP1, NOX4, ORM2, CYP4F11, C5, CCR4, CXCL1, NLRP3, CCL23, FOS, XCR1, RELA, MGLL, PTX3, CXCR4, LYZ, ANXA1, PLA2G2D, MBL2, IL17C, AIF1, ADGRE5, CXCL10, HRH1, NFE2L1, PRDX5, TACR1, KLRG1, NFATC3, NMI
Column: 42003_2025_7629_MOESM6_ESM.xlsx-Sheet1-Supplementary_Data_5_Gene_set_reference

Genes (210): NCK2, SLC4A2, HLA-G, SOS1, CD40LG, VTCN1, VCAM1, BTN2A2, SLAMF1, RAC2, FKBP1B, HMGB1, HLA-DPA1, ARMC5, IL18, NCKAP1L, IL12RB1, CADM1, SH3RF1, TNFRSF13C, FOXJ1, ELF4, CD276, HES1, CARD11, PRKAR1A, ZAP70, IRF1, SOS2, TWSG1, ICOSLG, TSPAN32, RC3H2, CD81, IL2RA, TNFSF9, PIK3CG, DHPS, CLC, IHH, SH2D2A, HHLA2, HLA-DPB1, BTN3A1, LGALS9B, MAD1L1, ZP3, MALT1, TMEM131L, DOCK8, CCL19, RPS6, IL23A, PLA2G2F, FOXP3, RASAL3, SPTA1, TNFRSF14, IL27, MAPK8IP1, GPNMB, CEBPB, TMIGD2, TRAF6, ARG1, CD86, PRDX2, LRRC32, SELENOK, IL4I1, CD151, CD55, IL20RB, SHH, CBLB, PLA2G2A, CCR2, SCGB1A1, LMO1, AGER, TP53, TYK2, JAK3, IL6, TNFRSF21, HAVCR2, PAWR, TNFSF4, DLG5, CRTAM, FYN, RPS3, BID, HLA-DMB, SCRIB, IGF1, IL10, HLA-E, SYK, ITCH, MSN, ERBB2, HLA-DRB1, ZBTB7B, CD3E, CCL5, TNFSF14, NCSTN, CD209, TFRC, GLMN, ARG2, PDE5A, SDC4, SPN, BMI1, IGF2, P2RX7, TNFRSF4, CD1D, IL4, TGFBR2, FADD, CCDC88B, PNP, CTNNB1, LMBR1L, LILRB2, CD24, AIF1, LGALS3, SASH3, LILRB4, BCL6, LILRB1, RASGRP1, DLG1, SFTPD, STAT5B, CCND3, TNFSF18, RIPK3, CTPS1, PLA2G2D, CD46, LEP, IL1A, CLEC4G, XCL1, NDFIP1, PLA2G2E, PPP3CB, JAK2, IL2, CD274, PYCARD, IL12B, IGFBP2, IL21, BAX, DNAJA3, VSIG4, CASP3, IDO1, RIPK2, IL15, PLA2G5, TNFRSF9, LGALS9C, WNT4, LGALS9, EBI3, MARCHF7, ANXA1, PDCD1LG2, EPO, TNFSF13B, ABL1, DOCK2, PELI1, IL23R, CORO1A, RC3H1, VSIR, HLA-A, IL6ST, TNFRSF1B, KITLG, PTPRC, CTLA4, PRKCQ, CD28, ZP4, NCK1, CD70, SLC7A1, CR1, PPP3CA, IL1B, PTPN22, PTPN6, BMP4, TNFSF8, CD6, PRNP, EFNB1, CD80, GPAM, SLC11A1, PSMB10
Column: 42003_2025_7629_MOESM6_ESM.xlsx-Sheet1-Unnamed_1

Genes (56): FYN, MAP4K1, NFATC1, SH2D2A, NFKBIA, S100A4, BATF, DOK2, LAT, SH2D1A, NFKBIZ, JUN, S100A10, CALM3, PTPN13, CSK, PTPN7, CD3G, FOS, FOSB, S100A11, MAP3K8, CD3E, CD3D, RELB, CD247, PTPN6, PTPRCAP, PLEK, REL, CAST, CD4, FOSL2, PTPN11, JUND, LCK, DUSP1, NR4A2, NFKB2, CALM1, PTPRC, IRF1, DUSP4, DUSP16, CALM2, NR4A1, PTPN22, DUSP2, JUNB, ZAP70, PTPN2, MAP3K4, PTPN4, NFATC2, S100A6, MAP2K3
Column: 42003_2025_7629_MOESM6_ESM.xlsx-Sheet1-Unnamed_2

Paper: PMC11807148 (part 2 of 3)
